Paper: PMC11655943
Source: Rummagene, which extracts columns of genes from supplementary tables. Genes are given as human symbols even where the study used another organism, and not in the table's order.

Column: 12672_2024_1657_MOESM4_ESM.xlsx-Sheet1-Unnamed_6
Genes (1684): ABCA1, ABHD2, ABHD5, ABI1, ABI3, ABL2, ACAP2, ACRBP, ACSL1, ACSL3, ACSL4, ACTB, ACTG1, ACTN1, ACTR2, ADA, ADA2, ADAM10, ADAM17, ADAM8, ADAP2, ADCY7, ADGRE1, ADGRE5, ADI1, ADISSP, ADM, ADORA2A, ADRB2, AEN, AFF3, AGFG1, AGTRAP, AHNAK, AHR, AIF1, AK4, AKAP19, AKIRIN2, ALCAM, ALDH2, ALDH3B1, ALDOA, ALOX5, ALOX5AP, AMPD2, ANAPC16, ANKH, ANKRD1, ANKRD11, ANKRD12, ANKRD13D, ANKRD28, ANKRD44, ANP32A, ANP32B, ANPEP, ANXA1, ANXA11, ANXA2, ANXA5, AOAH, AP1S2, AP1S3, AP2A1, AP2M1, AP2S1, AP5B1, APEX1, APLP2, APOBEC3A, APP, AQP9, ARAP1, AREG, ARF5, ARF6, ARHGAP26, ARHGAP30, ARHGAP45, ARHGDIA, ARHGDIB, ARHGEF40, ARID1A, ARIH1, ARL4A, ARL4C, ARL5A, ARL5B, ARL6IP4, ARL6IP5, ARLN, ARPC1B, ARPC2, ARPC3, ARPC4, ARPC5, ARRB1, ARRB2, ARRDC2, ARRDC3, ASAH1, ASGR1, ATF3, ATF4, ATG16L2, ATG3, ATM, ATP11A, ATP13A3, ATP1B1, ATP1B3, ATP2B1, ATP2C1, ATP5F1A, ATP5F1B, ATP5F1D, ATP5F1E, ATP5IF1, ATP5MC1, ATP5MC2, ATP5MC3, ATP5ME, ATP5MG, ATP5MJ, ATP5MK, ATP5PB, ATP5PF, ATP6V0A1, ATP6V0B, ATP6V0C, ATP6V0E1, ATP6V1B2, ATP6V1F, ATRX, ATXN1, AURKAIP1, AXL, AZI2, AZIN1, B2M, BAALC, BACH1, BAG6, BANF1, BASP1, BATF3, BAX, BAZ2B, BCL11A, BCL11B, BCL2, BCL2A1, BCL3, BCL6, BEX3, BHLHE40, BID, BIN1, BIN2, BLOC1S1, BLOC1S6, BLVRA, BLVRB, BNIP2, BNIP3L, BOD1L1, BRD2, BRI3, BRIX1, BRK1, BST1, BTF3, BTG1, BTG2, BTG3, BTK, BZW1, C12orf57, C16orf54, C18orf32, C19orf33, C19orf38, C1QA, C1QBP, C1orf162, C3AR1, C5AR1, C5AR2, C9orf72, C9orf78, CA2, CALCOCO2, CALHM6, CALM1, CALM2, CALM3, CALML4, CAMK1, CAMKK2, CANX, CAP1, CAPG, CAPNS1, CAPZA1, CAPZA2, CAPZB, CARD16, CARD19, CAST, CAT, CAVIN2, CCDC59, CCDC69, CCDC85B, CCDC88A, CCDC88B, CCL20, CCL3, CCL3L1, CCL4, CCL4L2, CCL5, CCNB1IP1, CCNH, CCNL1, CCR1, CCR7, CCRL2, CCT2, CCT4, CCT8, CD14, CD163, CD1C, CD1D, CD2, CD247, CD300A, CD300E, CD300LF, CD302, CD36, CD37, CD3D, CD3E, CD3G, CD4, CD44, CD46, CD47, CD48, CD52, CD53, CD55, CD58, CD63, CD68, CD69, CD7, CD74, CD79B, CD80, CD83, CD86, CD9, CD93, CD99, CDA, CDC40, CDC42, CDC42EP3, CDKN1A, CDKN1C, CDKN2D, CEBPA, CEBPB, CEBPD, CEBPG, CELF1, CELF2, CEP350, CERS6, CES1, CFD, CFL1, CFLAR, CFP, CHCHD10, CHD1, CHMP1B, CHMP2A, CHMP4B, CHP1, CHRAC1, CHST2, CHSY1, CIITA, CIMAP1B, CIRBP, CITED4, CKAP4, CKB, CKLF, CLDN1, CLDND1, CLEC10A, CLEC12A, CLEC1B, CLEC2B, CLEC2D, CLEC4A, CLEC4E, CLEC5A, CLEC7A, CLIC1, CLIC2, CLIC4, CLIP4, CLN8, CLU, CMPK2, CMTM5, CMTM6, CMTM7, CNIH4, CNN2, CNOT2, CNPY3, COMT, COPG1, COQ7, CORO1A, COTL1, COX5A, COX5B, COX6A1, COX6B1, COX7C, COX8A, COXFA4, COXFA4L3, CPD, CPEB4, CPPED1, CPVL, CREB5, CREBBP, CREBRF, CREG1, CREM, CRIP1, CRTAP, CSF1R, CSF2RA, CSF3R, CSGALNACT2, CSK, CSNK2B, CSRNP1, CST3, CST7, CSTA, CSTB, CTBP1, CTBS, CTDSP1, CTDSP2, CTNNB1, CTR9, CTSA, CTSB, CTSC, CTSD, CTSH, CTSL, CTSS, CTSW, CTSZ, CTTN, CUX1, CWC15, CXCL1, CXCL16, CXCL2, CXCL3, CXCL8, CXCR4, CXXC5, CYB5D1, CYB5R4, CYBA, CYBB, CYFIP2, CYP1B1, CYRIA, CYRIB, CYTH4, CYTIP, DAP, DAZAP2, DBI, DBNL, DDIT3, DDIT4, DDX17, DDX21, DDX24, DDX39A, DDX3X, DDX3Y, DENND10, DENND3, DENND5A, DERL1, DHRS3, DHRS4L2, DIAPH1, DMXL2, DNAAF1, DNAJA1, DNAJB1, DNAJB6, DNAJB9, DNAJC3, DNAJC5, DOCK2, DOCK4, DOCK5, DOCK8, DOK3, DPYD, DPYSL2, DRAM1, DRAP1, DSE, DSTN, DUSP1, DUSP2, DUSP4, DUSP5, DUSP6, DYNLL1, DYRK1A, EAF1, ECH1, EDN1, EEF1A1, EEF1B2, EEF1G, EEF2, EFHD2, EGR1, EHBP1L1, EHD1, EHD4, EIF1, EIF1B, EIF2S3, EIF3H, EIF3K, EIF3L, EIF4A1, EIF4A3, EIF4B, EIF4E, EIF4E2, EIF4EBP1, EIF4EBP2, EIF4G2, EIF5, ELF1, ELK3, ELL2, ELOB, ELOC, EMB, EMC10, EMC6, EMILIN2, EMP1, EMP3, ENHO, ENO1, ENY2, EPC1, EPN1, ERCC1, EREG, ERGIC1, ERGIC3, ERP29, ESF1, ETS1, ETS2, ETV3, EVI2A, EVI2B, EVL, EXOSC6, EZR, F13A1, FABP5, FAM110A, FAM120A, FAM133B, FBP1, FBXL5, FCAR, FCER1A, FCER1G, FCGR2A, FCGR2B, FCGR3A, FCGRT, FCN1, FDX1, FERMT3, FES, FFAR2, FGD2, FGFBP2, FGL2, FGR, FKBP1A, FKBP8, FLII, FLNA, FLOT2, FLT3, FMNL1, FMNL2, FNDC3B, FOS, FOSB, FOSL2, FOXN2, FOXN3, FOXO3, FPR1, FTH1, FTL, FUS, FYB1, G0S2, GAA, GABARAP, GABARAPL1, GADD45A, GADD45B, GADD45G, GAPDH, GAS2L3, GAS6, GAS7, GBP1, GBP2, GCA, GCH1, GDI2, GLIPR1, GLIPR2, GLUD1, GLUL, GMFG, GNA15, GNAI2, GNAQ, GNAS, GNB2, GNB4, GNG11, GNG2, GNG5, GNLY, GNS, GP1BB, GP9, GPAT3, GPBAR1, GPCPD1, GPI, GPR132, GPR137B, GPR183, GPSM3, GRAMD2B, GRAP2, GRB2, GRINA, GRK2, GRK3, GRK6, GRN, GSN, GSTK1, GSTO1, GSTP1, GTF2I, GTF3C6, GTPBP4, GZMA, GZMB, GZMH, GZMM, H1-10, H2AC6, H2AJ, H2AZ1, H3C10, H4C3, HACD4, HADHA, HAVCR2, HCAR2, HCAR3, HCK, HCLS1, HCST, HDGF, HECA, HEG1, HERPUD1, HES1, HES4, HEXA, HEXB, HIF1A, HINT1, HIPK1, HLA-A, HLA-B, HLA-C, HLA-DMA, HLA-DMB, HLA-DOA, HLA-DPA1, HLA-DPB1, HLA-DQA1, HLA-DQA2, HLA-DQB1, HLA-DRA, HLA-DRB1, HLA-DRB5, HLA-E, HLA-F, HMGA1, HMGB1, HMGN1, HMGN2, HMOX1, HNMT, HNRNPA1, HNRNPC, HNRNPH1, HNRNPH2, HNRNPK, HNRNPU, HOPX, HP1BP3, HRH2, HS3ST1, HSBP1, HSD17B11, HSP90AA1, HSP90AB1, HSP90B1, HSPA1A, HSPA1B, HSPA5, HSPA8, HSPA9, HSPE1, ICAM1, ICAM3, ID1, ID2, ID3, IDS, IER2, IER3, IER5, IFI30, IFIH1, IFIT1, IFIT2, IFIT3, IFITM1, IFITM2, IFITM3, IFNAR2, IFNGR1, IFNGR2, IFRD1, IGF2R, IGSF6, IL10RA, IL13RA1, IL17RA, IL18, IL1A, IL1B, IL1R2, IL1RAP, IL1RN, IL2RG, IL32, IL4I1, IL4R, IL6, IL6R, IL7R, ILF2, INHBA, INSIG1, IQGAP1, IQGAP2, IQSEC1, IRAK2, IRAK3, IRF1, IRF2BP2, IRF2BPL, IRF4, IRF8, IRS2, ISG15, ISG20, ITGA2B, ITGA4, ITGA5, ITGAL, ITGAM, ITGAX, ITGB1, ITGB2, ITGB3, ITGB7, ITGB8, ITM2B, ITPRID2, ITPRIP, IVNS1ABP, JAG1, JAML, JARID2, JMJD1C, JOSD1, JPT1, JTB, JUN, JUNB, JUND, KANSL2, KCMF1, KCNAB2, KCNE3, KCNK6, KCTD12, KDELR1, KDM6B, KIAA0930, KIF5B, KLF10, KLF13, KLF2, KLF3, KLF4, KLF6, KLRB1, KLRD1, KLRK1, KMT2A, KMT2C, KRAS, KTN1, KYNU, LAMP1, LAMP2, LAMTOR1, LAMTOR2, LAMTOR4, LAPTM4A, LAPTM5, LARP1, LAT2, LCK, LCOR, LCP1, LCP2, LDHA, LDHB, LDLR, LEPROT, LFNG, LGALS1, LGALS2, LGALS3, LGALS8, LGMN, LILRA1, LILRA5, LILRB1, LILRB2, LILRB3, LIMD2, LIME1, LIMS1, LITAF, LMAN2, LMNA, LMO2, LPL, LPP, LPXN, LRP1, LRPAP1, LRRC25, LRRFIP1, LRRK2, LSP1, LST1, LTA4H, LTB, LUC7L3, LY6E, LY86, LYN, LYPD2, LYRM4, LYST, LYZ, MACROH2A1, MAFB, MAFF, MAFG, MALT1, MAN2B1, MANBA, MAP1LC3B, MAP2K2, MAP2K3, MAP3K1, MAP3K2, MAP3K3, MAP3K7CL, MAP3K8, MAP4K4, MAPK6, MAPKAPK3, MARCHF1, MARCHF2, MARCKS, MARCKSL1, MAT2A, MAX, MAZ, MBD2, MBNL1, MBOAT7, MCEMP1, MCL1, MCOLN2, MDH2, MECP2, MEF2A, MEF2C, MEGF9, METAP2, METTL9, MFSD1, MFSD2A, MGAT1, MGLL, MGST1, MICOS10, MID1IP1, MIDEAS, MIDN, MKNK2, MKRN1, MLLT6, MMD, MMP24OS, MNDA, MOB1A, MOB3A, MORF4L1, MPEG1, MPHOSPH10, MPIG6B, MRPS30, MS4A4A, MS4A6A, MS4A7, MSANTD3, MSC, MSN, MT2A, MTDH, MTHFD1L, MTHFD2, MTHFR, MTPN, MTSS1, MTURN, MX1, MX2, MXD1, MYADM, MYC, MYDGF, MYL12A, MYL12B, MYL6, MYL9, MYO1F, MYO1G, N4BP2L2, NAA38, NAA50, NAAA, NACA, NACC2, NADK, NAF1, NAGK, NAIP, NAMPT, NAP1L1, NBN, NBPF14, NBPF19, NCBP2AS2, NCF1, NCF2, NCF4, NCKAP1L, NCOA1, NCOA4, NCOR2, NDRG1, NDRG2, NDUFA1, NDUFA11, NDUFA13, NDUFA2, NDUFA3, NDUFB1, NDUFB10, NDUFB11, NDUFB2, NDUFB4, NDUFB5, NDUFB8, NDUFS6, NDUFS7, NDUFS8, NEDD8, NEDD9, NEU4, NEURL1, NFAM1, NFAT5, NFATC2IP, NFE2L2, NFIC, NFKB1, NFKBIA, NFKBID, NFKBIE, NFKBIZ, NIBAN1, NINJ1, NKG7, NKTR, NLE1, NLRP3, NME2, NOL7, NONO, NOP10, NOP53, NOTCH2, NPC2, NPM1, NR4A1, NR4A2, NR4A3, NRARP, NRAS, NRGN, NRIP3, NRP2, NT5C3A, NUCB1, NUCLEOLIN, NUMB, NUP214, NXF1, OAS1, OAS3, OASL, OAZ1, ODC1, OGFRL1, OLR1, OSBPL11, OSER1, OSM, OST4, OSTF1, OTUD1, OXA1L, P2RX4, P3H2, P4HB, PABPC1, PAFAH1B1, PAFAH1B2, PAG1, PAK1, PAK2, PALM2AKAP2, PAPOLA, PAPSS2, PARK7, PARVG, PCBP1, PCBP2, PCGF5, PDE4B, PDE4DIP, PDGFB, PDIA3, PDLIM1, PDXK, PEA15, PEBP1, PECAM1, PEDS1, PELI1, PEPD, PER1, PF4, PF4V1, PFDN5, PFKFB3, PFN1, PGAM1, PGD, PGK1, PGLS, PGRMC1, PHACTR1, PHB2, PHF19, PHF20L1, PHLDA1, PHLDA2, PHTF2, PIAS1, PICALM, PIK3AP1, PIK3IP1, PIK3R1, PILRA, PIM3, PJA2, PKM, PKN1, PLAC8, PLAU, PLAUR, PLBD1, PLD3, PLD4, PLEC, PLEK, PLEKHA3, PLEKHG2, PLIN2, PLIN3, PLK3, PLP2, PLSCR1, PLXDC2, PLXNB2, PLXNC1, PMAIP1, PMF1, PNISR, PNN, PNPLA6, PNPLA8, PNRC1, POLD4, POLE4, POLR1F, POLR2A, PON2, POU2F2, PPA1, PPBP, PPDPF, PPIA, PPIF, PPM1F, PPM1N, PPP1CA, PPP1CC, PPP1R10, PPP1R15A, PPP1R15B, PPP1R18, PPP1R9B, PPP2R5C, PPP3CA, PPP4R3A, PPT1, PRAM1, PRCP, PRDX3, PRDX5, PRDX6, PRELID1, PRF1, PRKACA, PRKAG2, PRKAR1A, PRKAR2A, PRKAR2B, PRKCB, PRKCSH, PRMT2IP, PRMT9, PRNP, PRR13, PSAP, PSMA1, PSMA3, PSMA6, PSMB10, PSMB9, PSME1, PSME2, PSMG2, PTAFR, PTBP3, PTCRA, PTGER2, PTGER4, PTGES3, PTGS1, PTGS2, PTK2B, PTMA, PTP4A2, PTP4A3, PTPN18, PTPN6, PTPRC, PTPRE, PTX3, PURB, PWP1, PYCARD, QSOX1, R3HDM2, RAB10, RAB11B, RAB11FIP1, RAB21, RAB27B, RAB31, RAB5IF, RAB9A, RABAC1, RABGEF1, RAC1, RAC2, RACK1, RAF1, RALA, RALGAPA1, RAN, RANBP1, RANBP2, RAP1A, RAP1B, RAP2B, RAP2C, RAPH1, RARA, RASGEF1B, RASGRP2, RASGRP4, RASSF2, RASSF3, RASSF4, RASSF5, RB1, RBM17, RBM3, RBM4, RBM47, RBM8A, RBMS1, RBP7, RBPJ, RCAN3, RCC2, RCN1, RCOR1, RCSD1, REL, RELT, RER1, REX1BD, RFLNB, RFX2, RGCC, RGS1, RGS10, RGS18, RGS19, RGS2, RHEB, RHOA, RHOB, RHOC, RHOF, RHOG, RHOH, RHOQ, RILPL2, RIOK3, RIPK2, RIPOR2, RNASE2, RNASE6, RNASEK, RNASET2, RNF11, RNF125, RNF13, RNF130, RNF139, RNF144B, RNF145, RNF149, RNF168, RNF181, RNF19B, RNF213, RNH1, RNPEP, RNPEPL1, RNPS1, RORA, RPN1, RRAS, RSAD2, RSL24D1, RSRP1, RTF1, RTN3, RUFY1, RUNX1, RUNX3, RWDD1, RXRA, RYBP, S100A10, S100A11, S100A12, S100A4, S100A6, S100A8, S100A9, SAMD4B, SAMHD1, SAMSN1, SARAF, SASH3, SAT1, SAT2, SBF2, SCAF11, SCO2, SCP2, SCPEP1, SDC2, SDCBP, SEC14L1, SEC22B, SEC31A, SEC61B, SEC61G, SECTM1, SELENOK, SELL, SELPLG, SEMA4A, SEPTIN6, SEPTIN9, SERF2, SERINC1, SERP1, SERPINA1, SERPINB1, SERPINB2, SERPINB6, SERPINB9, SERTAD2, SET, SF1, SF3B6, SFMBT2, SFT2D1, SFXN3, SGK1, SH2D3C, SH3BGRL, SH3BGRL3, SH3BP2, SH3BP5, SH3KBP1, SHKBP1, SHOC2, SIDT2, SIGLEC10, SINHCAF, SIPA1L1, SIRPA, SIRPB1, SIVA1, SKAP1, SKAP2, SKI, SKIL, SKP1, SLA, SLC11A1, SLC16A3, SLC24A4, SLC25A3, SLC25A37, SLC25A5, SLC25A6, SLC2A3, SLC2A6, SLC31A2, SLC38A1, SLC38A2, SLC3A2, SLC41A2, SLC43A2, SLC43A3, SLC44A2, SLC6A6, SLC7A1, SLC7A11, SLC7A5, SLC7A7, SLC8A1, SMAD3, SMAD7, SMAP2, SMARCD3, SMCHD1, SMDT1, SMG1, SMOX, SMS, SNAI1, SNAP23, SNRPB, SNRPD1, SNRPD2, SNRPF, SNX10, SNX18, SNX2, SNX27, SNX3, SNX9, SOCS3, SOD1, SOD2, SORL1, SP3, SPAG9, SPARC, SPATA13, SPEN, SPG21, SPHK1, SPI1, SPINT2, SPN, SPOCK2, SPOPL, SPRY2, SQLE, SQOR, SQSTM1, SRC, SRGN, SRI, SRM, SRP19, SRSF10, SRSF2, SRSF3, SRSF5, SRSF6, SRSF7, SRSF9, SRXN1, SSBP4, SSH2, SSR1, ST3GAL5, STAT3, STAT6, STK17A, STK17B, STK24, STK4, STMP1, STX11, STX16, STX3, STXBP2, SUB1, SULF2, SULT1A1, SUMO1, SUMO2, SUMO3, SUPT4H1, SYAP1, SYK, SYNCRIP, SYNE2, SYNGR2, SYTL1, TAGAP, TAGLN2, TALDO1, TAMALIN, TANK, TAOK1, TAPBP, TARS1, TBCA, TBCB, TBXAS1, TCF4, TCF7, TCF7L2, TCIRG1, TENT5C, TESC, TET2, TFRC, TGFB1, TGFBI, TGIF1, TGOLN2, THAP2, THBD, THBS1, TIAM1, TICAM1, TIMP1, TIMP2, TIPARP, TKT, TLE3, TLE4, TLE5, TLN1, TLR2, TLR4, TM9SF2, TM9SF3, TMA7, TMBIM4, TMBIM6, TMC6, TMEM107, TMEM120B, TMEM123, TMEM127, TMEM14C, TMEM154, TMEM160, TMEM170B, TMEM176A, TMEM176B, TMEM179B, TMEM205, TMEM219, TMEM230, TMEM40, TMEM59, TMEM63B, TMPO, TMSB10, TMSB4X, TMX4, TNF, TNFAIP2, TNFAIP3, TNFAIP6, TNFAIP8, TNFRSF12A, TNFRSF1A, TNFRSF1B, TNFSF13, TNFSF13B, TNIP1, TNIP2, TOB1, TOM1, TOMM20, TPI1, TPM3, TPM4, TPP1, TPT1, TRA2A, TRA2B, TRAF1, TRAPPC1, TRAPPC5, TREM1, TREML1, TRIB1, TRIM25, TRIM38, TRIM58, TRIM8, TRIP10, TRMO, TRPS1, TSC22D1, TSC22D2, TSC22D3, TSPAN14, TSPAN33, TSPO, TSPYL2, TTC3, TTC7A, TTYH3, TUBA1A, TUBA1B, TUBA1C, TUBA4A, TUBB1, TUBB4B, TUBB6, TUT7, TXN, TXN2, TXNDC16, TXNIP, TXNRD1, TYMP, TYROBP, UBA52, UBAC1, UBAP1, UBB, UBC, UBE2B, UBE2D1, UBE2J1, UBE2L3, UBE2L6, UBE2M, UBE2N, UBE2Q2, UBE2R2, UBE2S, UBL5, UBXN11, UCP2, UFM1, UGCG, ULK1, UNC119, UNC93B1, UPB1, UQCR11, UQCRB, UQCRC1, UQCRC2, UQCRQ, USF2, USP12, USP15, USP3, USP7, UTRN, VAMP3, VAMP5, VAMP8, VAPA, VASP, VCAN, VCL, VCP, VDAC1, VEGFA, VIM, VMO1, VMP1, VOPP1, VPS13C, VPS29, VPS35, VPS37B, VSIR, WARS1, WAS, WASF2, WDFY2, WDR11, WDR33, WDR45B, WDR82, WDR83OS, WIPF1, WSB1, WTAP, XBP1, XRCC5, XRN2, YBX1, YBX3, YME1L1, YPEL2, YPEL3, YPEL5, YRDC, YWHAE, YWHAH, YWHAZ, YY1, ZBTB1, ZBTB10, ZBTB43, ZBTB7A, ZC3H12C, ZC3HAV1, ZDHHC20, ZDHHC7, ZEB2, ZFAND5, ZFC3H1, ZFHX3, ZFP36, ZFP36L1, ZFP36L2, ZFYVE16, ZMYM2, ZNF106, ZNF165, ZNF292, ZNF331, ZNF385A, ZNF467, ZNF703, ZNF706, ZNF791, ZNHIT1, ZNRF2, ZP3, ZSWIM6, ZYX
